Paper: PMC4708897
Gene lists read by software from the paper's tables and supplementary files (Rummagene). Names were converted to human gene symbols, whatever the organism studied; row order is not kept.

Column: CAM4-5-061.nxml--Significance
Caption: investigate this observation further, we carried out a reanalysis of our published microarray data **2**  Oxidative stress genes are differentially expressed in cancer and benign cellsGPX3ALOX12NOX4SFTPDPRDX6NOX5BNIP3GPX2NCF2NOX4aUCP2BNIP3aFTH1FOXO4
Genes (11): ATOX1, CAT, EPAS1, GCLC, GPX4, GPX7, MSRA, NQO1, SCARA3, SQSTM1, TTN

Column: CAM4-5-061.nxml--Higher_in_benign
Genes (12): ALOX12, BNIP3, FOXO4, FTH1, GPX2, GPX3, NCF2, NOX4, NOX5, PRDX6, SFTPD, UCP2
